Paper: PMC13686110
Gene lists read by software from the paper's tables and supplementary files (Rummagene). Names were converted to human gene symbols, whatever the organism studied; row order is not kept.

Column: MDS-41-2755-s001.docx-2-Affected_genes
Genes (5): AUTS2 CAMK4 ITGBL1 KATNAL1 SFTA3
